Source: Rummagene, which extracts columns of genes from supplementary tables. Genes are given as human symbols even where the study used another organism, and not in the table's order.

Genes (12): SLC30A1, SLC40A1, TRPV5, SLC39A14, SLC34A2, SLC11A2, SLC30A10, SLC31A1, ATP1A1, SLC26A9, SOD2, SLC9A2
Column: main.nxml-Table_2-Genes

Paper: PMC12581713
